Paper: PMC9067315
Gene lists read by software from the paper's tables and supplementary files (Rummagene). Names were converted to human gene symbols, whatever the organism studied; row order is not kept.

Column: RA-009-C9RA03740C.nxml--No
Caption: and selected as chemical markers by comparison of the differences between GCP and CP (**Table 1**)  Identification of potential chemical markersaS1S2S3S4S5S6S7S8S9S10S11S12S13S14S15S16S17S18S19S20S21S22S23S24S25S26S27S28S29S30S31S32S33S34
Genes (19): FAU HTR1E PSMD1 RPS13 RPS15 RPS16 RPS17 RPS18 RPS19 RPS20 RPS21 RPS23 RPS24 RPS25 RPS26 RPS27 RPS28 RPS29 RPS5
